Paper: PMC8886141
Gene lists read by software from the paper's tables and supplementary files (Rummagene). Names were converted to human gene symbols, whatever the organism studied; row order is not kept.

Column: fgene-13-782750.nxml--Gene_name
Caption: 2D. A total of 11 common genes (four upregulated and nine downregulated) were detected (**Table 2**)  Common genes crossed by DEGs and hsa-miR-21-5p target genesENPP4JCHAINPLP1P2RY14LEF1BNC2SPOCK1THBS1TIMP3VSNL1FGF18
Genes (11): LEF1, JCHAIN, PLP1, FGF18, ENPP4, SPOCK1, TIMP3, THBS1, BNC2, VSNL1, P2RY14
